Paper: PMC9555097
Gene lists read by software from the paper's tables and supplementary files (Rummagene). Names were converted to human gene symbols, whatever the organism studied; row order is not kept.

Column: 12920_2022_1363_MOESM1_ESM.docx-0-5_Gene_fusion
Caption: Supplementary Material 1
Genes (15): EZR SDC4 TRIM33 CD74 ETV6 LRIG3 KIF5B CCDC6 GOPC MET SLC34A2 EML4 QKI NCOA4 TPM3

Column: 12920_2022_1363_MOESM1_ESM.docx-0-3_Gene_fusion
Caption: Supplementary Material 1
Genes (7): ROS1 RET NTRK3 MET NTRK2 ALK NTRK1
